Gene lists read by software from the paper's tables and supplementary files (Rummagene). Names were converted to human gene symbols, whatever the organism studied; row order is not kept.

Genes (5): C6 C5 C4A C3 C2
Column: molecules-28-00439.nxml--Conf
Caption: the Boltzmann distribution of the vinyl groups adopting equatorial and axial positions differed substantially (**Table 1**)  Conformational analysis of compounds 24 and 28 using two approachesP (%)C1C2C3C4C5C6

Paper: PMC9823451
